Paper: PMC10258179
Source: Rummagene, which extracts columns of genes from supplementary tables. Genes are given as human symbols even where the study used another organism, and not in the table's order.

Column: 12519_2022_Article_670.pdf-6-Region; 12519_2022_Article_670.nxml--Region
Caption: diseases in the preliminary screening of NBGS, and the results are shown in Table **5**  Findings pertaining to monogenic-diseases risk. Inh inheritance, AD autosomal dominant, AR autosomal recessive, XLR X-linked recessive, Hom homozygote, Het heterozygote, Comp het compound heterozygote, Hemi hemizygote, M male, F female, TSH thyroid-stimulating hormone, C0 free carnitine, C2/C3/C5, C2/C3/C5 acylcarnitine, GAA acid α-glucosidase. aThe ratio unit is 1 in 10,000GJB2DUOX2SLC22A5SLC26A4ABCD1SLC25A13ACADSBMMACHCATP7BSMN1GAAF9HBBIDS
Genes (10): ACADSB, DUOX2, PAH, SLC25A13, MMACHC, ATP7B, SLC22A5, GJB2, SLC26A4, ACADS

Column: 12519_2022_Article_670.nxml--Genes
Genes (14): MMACHC, SLC26A4, GAA, ABCD1, DUOX2, ACADSB, F9, SLC22A5, SMN1, HBB, ATP7B, SLC25A13, GJB2, IDS

Column: 12519_2022_670_MOESM1_ESM.docx-0-Unnamed_2
Caption: Supplementary file1 (DOCX 24 KB)
Genes (51): ASL, AUH, GBA1, SLC22A5, GCDH, G6PD, SLC25A13, HADH, SMN1, WAS, ATP7B, UGT1A1, CPT1A, MLYCD, RB1, SLC25A20, ACADS, FOXP3, GLDC, PHEX, ABCD1, ARG1, GLA, MAT1A, IVD, HLCS, GALC, SLC25A15, ASS1, ALDOB, HMGCS2, HSD3B7, ACADM, OTC, F9, BTK, DPYD, ACADVL, PMM2, CYBB, HBB, WT1, BTD, CPS1, CPT2, ACAT1, ACADSB, HMGCL, ETHE1, NAGS, OAT
